Paper: PMC12531019
Source: Rummagene, which extracts columns of genes from supplementary tables. Genes are given as human symbols even where the study used another organism, and not in the table's order.

Column: scdxxbyxb-56-4-1089.nxml-表_6-Indicator
Genes (5): IL13, IL17A, IL4, IL5, IL6
